Paper: PMC9093654
Source: Rummagene, which extracts columns of genes from supplementary tables. Genes are given as human symbols even where the study used another organism, and not in the table's order.

Column: fmicb-13-802409.nxml--Gene_Symbol
Caption: of cDNA and SYBR Premix (TaKaRa Bio, Tokyo, Japan) and the BioRad CFX96 biosystem (**Table 1**)  Primers used in the RT-qPCR reactionsCYP1A1ZO-1OccludinRetnlbGbp-3Gbp-7HRH1HRH2HRH3HRH4GAPDH
Genes (7): HRH2, GAPDH, TJP1, HRH4, HRH3, CYP1A1, HRH1
